Paper: PMC10278349
Source: Rummagene, which extracts columns of genes from supplementary tables. Genes are given as human symbols even where the study used another organism, and not in the table's order.

Column: 12964_2023_1166_MOESM1_ESM.docx-0-Gene
Caption: Japan according to the manufacturer’s protocol. The RNA integrity and concentration were determined using **1**  Additional file 1: Table S1. The sequences of primers for qRT-PCR. Table S2. The sequences of siRNA for GHR and IGF1
Genes (13): IGF1, MYOG, MT-ND1, PPRC1, NRF1, MT-CO1, MT-CYB, MT-ATP6, TFAM, MYH6, IGF2, GHR, MYOD1
